Paper: PMC5545818
Source: Rummagene, which extracts columns of genes from supplementary tables. Genes are given as human symbols even where the study used another organism, and not in the table's order.

Column: main.nxml--Gene_short
Caption: and Ensembl databases was conducted to identify SNPs most strongly associated with HDL-C metabolism (**Table 1**)  List of the SNPs which were involved in the researchAPOBABCA1CETPLIPGLIPCHMGCRLPLGALNT2KCTD10WWOX
Genes (10): LPL, HMGCR, LIPG, WWOX, KCTD10, CETP, GALNT2, LIPC, APOB, ABCA1
